Paper: PMC8767947
Gene lists read by software from the paper's tables and supplementary files (Rummagene). Names were converted to human gene symbols, whatever the organism studied; row order is not kept.

Column: mmc6.xlsx-Sheet_1_-_TableS5_IPA_Regulator-Table_S5_Upstream_Regulator_Analysis_of_the_top_300_DE_genes_of_the_KIRC_stromal_component_Related_to_Figure_4
Caption: and S3 and Table S4. DE genes of the KIRC stromal component. Related to, **Table S5. Upstream Regulator Analysis of the top 300 DE genes of the KIRC stromal component. Related to**  Table S5. Upstream Regulator Analysis of the top 300 DE genes of the KIRC stromal component. Related toFigure 4
Genes (515): ACER3 ACSBG1 ACVR1 ACVRL1 ADAM15 ADAMTS5 ADAMTS9 ADCYAP1 ADGRG1 ADORA2A ADORA3 AGER AGPAT1 AGT AK1 AKT1 ALDH1A2 ALKBH5 ANGPT1 APLN APOA4 APOE APP AR ARHGAP35 ARNT ARNT2 ARRB1 ASCL1 ATOH1 ATP9A ATXN1 BDKRB2 BMP10 BMP2 BMP4 BMPER BMPR1B BMPR2 BRAF BRCA1 BRD2 BRD3 BSG C5 C9orf72 CADPS CALCA CASR CAV1 CBFB CBX5 CCL20 CCN1 CD44 CD9 CDK10 CDK11A CDK11B CDK14 CDK19 CDKL2 CEACAM1 CEBPA CEBPB CGA CHCHD10 CHI3L1 CHMP4B CHRM3 CIC CLCA1 CLEC11A CLEC4G CLOCK CNDP2 CNMD CNR1 COL18A1 COL6A1 COLGALT1 COMMD1 CREB1 CREBBP CSF3 CTBP2 CTDSPL2 CTNNB1 CTSB CUX2 CXCR3 CYBA CYP4F2 CYP7B1 DAB1 DAB2IP DDC DHPS DICER1 DLL1 DLL4 DLX4 DLX5 DLX6 DMBT1 DNER DNMT3B DRD2 DSC2 DSG2 DTX1 DUSP11 E2F1 EDN1 EDNRB EGF EGFR EGLN1 EGLN3 EGR1 EHF ELP1 EN1 ENG EP300 EPAS1 EPHB4 EPHX2 EPO ERBB2 ERBB4 ERG ESR1 ESR2 ESRRG ETS2 ETV6 EXOC7 EZH2 F2 F2R F3 FAM3B FAS FASN FCGR1A FCGRT FERMT3 FEV FGF18 FGF2 FGF4 FGF9 FGFR4 FLI1 FMR1 FOXC1 FOXC2 FOXM1 FOXN2 FOXO3 FOXO4 FZD4 GAB2 GABPB1 GALNT4 GATA1 GATA2 GBP1 GDF1 GDF2 GDF9 GFAP GFI1 GFI1B GH2 GLI1 GMNN GNA13 GNAI3 GNAQ GP1BB GPC1 GRM2 GRN H2BC3 HAND1 HBB HDAC1 HDAC4 HDAC7 HES7 HEY1 HGF HHEX HIF1A HIF1AN HIF3A HIPK1 HIPK2 HIRA HLTF HLX HMGA1 HMOX1 HNF1B HNRNPD HOXA10 HOXA3 HOXA7 HOXA9 HR HRAS HTT ID2 ID3 IDE IFNG IGF1 IGF2BP3 IHH IKZF1 IL10RA IL18 IL1B IL2 IL33 IL4 ILK INHA INHBA INSC ISX ITGA6 ITGB1BP1 ITGB3 ITGB5 ITGBL1 ITK JAG1 JAK2 JMJD1C KCNE2 KDELR2 KDM4B KDR KIF1B KITLG KLF1 KLF11 KLF2 KLF3 KLF4 KLHL40 KLHL5 KRAS KRIT1 KRT3 KRT5 LAMA2 LAMA4 LHX1 LIF LIPE LIPG LMNA LOXL1 LOXL2 LPL LRBA LRP1 LSP1 LY6E LY6K LYL1 LYPD6 MAFK MAGEA11 MAML1 MAP2K1 MAP2K2 MAP4 MAPK14 MAPK7 MB MBD3 MBNL3 MET MGAT3 MIB1 MITF MLLT11 MMP2 MMP9 MRTFB MSTN MTA2 MYB MYC MYD88 MYOC MYOF NAMPT NCKAP1L NDUFAF3 NEDD9 NEUROD4 NEUROG1 NEUROG2 NFE2 NFE2L2 NFKBIA NGF NKX2-1 NKX2-3 NODAL NOG NOSTRIN NOTCH1 NOTCH2 NOTCH3 NOTCH4 NOX1 NOX4 NR1H4 NR2F2 NR3C1 NRAS NREP NRG1 NSD1 NTRK1 NTRK2 NUMB OGA OPN4 OSM PAK1 PAX3 PAX5 PCGF5 PCOLCE2 PDCD10 PDCL3 PDGFB PDGFC PDPN PDX1 PDZK1IP1 PGR PHF21A PIK3C2A PIK3R1 PIM1 PINK1 PITX2 PKD1 PLA2G10 PLAG1 PLAGL2 PLCB4 PLCG1 PLCL1 PLG PLXND1 POSTN POU5F1 PPARGC1A PPIF PPP1R14B PPP1R1B PRAG1 PRKCG PRKD2 PRKN PROX1 PSEN1 PSG1 PSMB11 PTEN PTGS2 PTH PTHLH PTPN11 PTPRG QKI RAB11A RAB27A RAC2 RAF1 RAMP1 RBBP7 RBM3 RBPJ RECQL RET RGS9BP RLN2 RND3 RNF2 RNGTT RPL10 RTN2 RUNX1 RXFP2 RYR1 S100A2 S100A8 S100A9 SALL1 SBDS SCX SEMA4A SEMA6A SENP8 SERPINF1 SETD2 SGSM1 SIM1 SIRT6 SLC18A2 SLC30A7 SLC6A3 SLCO1C1 SMAD1 SMAD4 SMAD5 SMARCA2 SMARCA4 SMARCB1 SMARCD3 SMG6 SMO SNCA SOX1 SOX2 SOX3 SP1 SP3 SPDEF SPP1 SPZ1 SRF SRPK1 SRRM1 SRSF3 SRSF5 SRSF6 STAT1 STAT3 STK11 STK16 SUPT5H SV2C SYNJ2BP TAAR1 TAC1 TBX1 TBX4 TBX6 TBXT TCF12 TCF3 TCF4 TCF7L2 TCHP TDRD9 TEAD2 TEAD3 TEAD4 TEK TENM1 TFAP4 TFEB TFRC TGFB1 TGFB1I1 TGFB2 TGFB3 THPO TIA1 TLX1 TMEM139 TNF TP53 TP63 TP73 TPM3 TRPC1 TRPM2 TWIST1 UBA6 UCN3 UHRF2 UPF2 USP4 VANGL2 VAX2 VCAM1 VCAN VEGFA VEGFC VHL WNT1 WNT3A WNT4 WNT5A WT1 WWOX ZBTB16 ZFAT ZFP36L1 ZFPM1 ZNF496 ZSCAN21

Column: mmc4.xlsx-Sheet_1_-_TableS3_cell_marker-Unnamed_1
Caption: Table S3. Cell type-specific genes used in the geneset enrichment analysis, related toFigure 3
Genes (228): A2M ABCC4 ABHD2 ACACB ACVRL1 ADARB1 ADCY4 ADCYAP1 ADGRA2 ADGRE1 ADGRF5 ADGRL4 ALDH1B1 ALPL ANOS1 APBB2 APLNR APOE ATG7 ATL2 BCAT1 BCL2 BST1 CALB2 CALCRL CAT CCL1 CCL13 CCL17 CCL22 CCL7 CCR3 CCR7 CD101 CD14 CD163 CD209 CD40 CD68 CD80 CD83 CD84 CD93 CDC5L CDH5 CEACAM3 CEACAM8 CHI3L1 CHIT1 CLC CLEC14A CLEC3B CLEC4C CLEC5A CMA1 CNRIP1 COL15A1 COL1A1 COL1A2 COL3A1 COL6A1 COL8A2 COLEC12 CPA3 CREB5 CRISPLD2 CSF1R CSF3R CTSG CTSK CXCL5 CXCR2 CYBB CYP4F3 CYSLTR2 DCN DNASE2B DYSF EBF1 EBI3 ECSCR EDNRB ELANE EMCN EMP1 ENG EPN2 ESAM FAP FCAR FCGR3A FCGR3B FDX1 FGF18 FN1 FPR1 FPR2 FUT5 FZR1 G0S2 GAGE2A GALC GATA2 GIMAP8 GM2A GNG11 GPC4 H1-2 HDC HES1 HPGD HPGDS HPSE HRH4 HSD11B1 IDO1 IGFBP5 IL3RA IL5RA ITGA9 JAM2 KANK2 KBTBD11 KCNH2 KCNJ15 KDR KIT KLRB1 KLRC1 KLRD1 KLRF1 KLRK1 LAMP3 LDB2 LDB3 LILRB2 LRRC32 MAOB MAPRE3 MARCO MCM3AP ME1 MGAM MLPH MME MPO MRC2 MS4A2 MS4A4A MSR1 MYCT1 MYO15B NCAM1 NCR1 NPR1 NR0B1 OAS3 PCOLCE2 PDE4B PDGFD PDLIM4 PDPN PECAM1 PLVAP PPFIBP2 PPM1H PPP4R3A PRG2 PRX PSMD4 PTGDR2 PTGDS PTGS1 PTPRB RAI14 RCOR3 RGS5 RHOJ RNASE2 ROBO4 RRP12 S100A12 S1PR1 SCARB2 SCG2 SCG5 SELE SGMS1 SIAH1 SIGLEC5 SIGLEC6 SLC18A2 SLC22A4 SLC24A3 SLC25A37 SLC30A5 SMPD3 SPARCL1 SPN SULT1C2 SYNJ1 TAL1 TBXA2R TCTN2 TECPR2 TEK TGIF1 THBS1 THBS4 THY1 TIE1 TINAGL1 TIPARP TKTL1 TM4SF18 TNFRSF10C TPSAB1 TPSB2 TRMO TRPV6 VWA5A VWF XCL1 XCL2 ZNF205 ZNF423 ZNF528 ZNF747
